Gene lists read by software from the paper's tables and supplementary files (Rummagene). Names were converted to human gene symbols, whatever the organism studied; row order is not kept.

Genes (11): GABRE PLCG2 TRPV4 GLS AIM2 GLIPR2 CHRM3 IGF2BP3 PLA2G4A TMEM71 GAPDH
Column: 41467_2025_63745_MOESM1_ESM.pdf-1-GENE

Genes (6): GLS IGF2BP3 PLA2G4A AIM2 PLCG2 GLIPR2
Column: 41467_2025_63745_MOESM8_ESM.xlsx-Fig_5C-Panel_C_-_H3K4me2_enrichment_ChIP-PCR_data; 41467_2025_63745_MOESM8_ESM.xlsx-Fig_5D-Panel_D_-_Gene_expression_levels_qPCR_data

Genes (12): CHRM3 GLIPR2 TRPV4 TMEM71 EGFR PLCG2 AIM2 GLS GABRE IGF2BP3 SUV39H2 PLA2G4A
Column: 41467_2025_63745_MOESM8_ESM.xlsx-Fig_S10C-Panel_C_-_Gene_expression_levels_qPCR_data

Paper: PMC12484688
